Gene lists read by software from the paper's tables and supplementary files (Rummagene). Names were converted to human gene symbols, whatever the organism studied; row order is not kept.

Genes (290): CALM3, BRAF, CLCN1, HMGA2, ANK3, ASIC2, FBXW9, ROGDI, ATRX, CALM1, CPLX1, ACHE, BCL2L2, ADCY5, CBLB, ACAD10, CAPNS1, CHRNA4, ARCN1, APP, CNR1, FUCA1, AQP6, GAD1, PKD2, CAV3, ACP2, CLCN7, ASPA, ADARB1, CPE, AATF, CAMSAP2, AMPD1, RAB8A, XIAP, CTNNA2, DSCAM, NAT1, ARF6, GLI2, AGRN, SCN11A, ACTN1, C1QA, ADCY1, ATP7A, ABL1, DLG4, AS3MT, ABCC8, CLDN4, CACNA1A, DVL1, ATOH1, FABP3, EN1, ACVR1, KLHDC1, ADCYAP1, ADCY8, KCNA1, ANXA7, AGA, AMBP, AQP1, CD247, NRCAM, GLUD1, ACOX1, GNB1, ADCY6, PARP1, ZNF721, CAV2, AQP4, SLC1A1, DCP2, CARS1, CFTR, SLC34A1, BMP4, ALPL, ACVRL1, PAX3, AP1B1, BRS3, CACNA1C, SLC6A1, CFL1, ANK2, ASTN1, CHAT, ACVR2A, PYROXD2, FGF8, TLL1, ASCL1, A2M, ABCA2, ADRB2, ADCY2, ACR, ANO1, SCN1A, AAK1, APRT, ADRA1B, SOX8, CUTC, RGS7, ABCD1, CACNB3, DRD3, CSNK2A1, AIRE, BCL2L1, STX2, ADRB1, KCNH2, CD1D, CDH2, AGTR2, CAV1, GBX2, CD34, APBA1, ADD1, CDK5, ASPH, ZMYM6, BIN1, ARHGAP5, AP2A1, AP2B1, APOE, AMPH, GRIK3, GIMAP8, ATP1A3, AARS1, ADH7, BMPR1B, PMF1-BGLAP, COL27A1, ACTN2, GABBR1, GNAS, BARD1, FASLG, ADCY7, ABCB9, BMP2, DYNLL1, KIF1A, BBS2, CACNA1B, BNIP1, EPHA4, ABAT, HYKK, DLX5, ACACB, AMT, APC, ADD2, ADAM10, ACTB, GDI1, BMAL1, CYP26A1, FOXD1, DST, DNAH5, CHRNB1, COL2A1, APOA1, CCR1, CAMK2B, CANX, ABT1, C3, NDUFV1, BDNF, ALOX5AP, CLN3, ABCB1, RELN, CHRNA3, C5, AKAP5, CAST, ADH1A, FYN, ARHGEF9, ADRA2A, ASIC1, CAMK2A, AP3S1, KCNMA1, FAS, ABL2, ADCYAP1R1, APBA2, PHOX2A, HCN2, CHRNA1, POMGNT1, ARNT, AXL, RHOA, DMTN, FKBP1A, ARHGEF19, TSPO, BSN, CD81, EDN3, ATP1A1, GJA1, ALDH1A3, ABCG4, ARRB2, DLG3, ATF6B, HTR4, ATP2B2, ACADS, JAG1, CDC42, CRH, NCK2, BMI1, BAMBI, ALG1, BRWD1, CELSR3, GNA11, ABCA1, SNAP25, AGTR1, ADRA1A, CAMK4, ADM, CRHR1, ATP1A2, APAF1, CHRNB2, ADSL, CD38, E2F5, HDAC9, CLN8, ERBB4, ADORA2A, HPN, APLP2, ACAN, GRIA1, ARSB, CTNNB1, ARAF, KCNA2, AOC1, ATP2A1, DCC, CYP19A1, ADA, BCO2, AGRP, FOXC2, LOXL4, DRD1, AGT, SDHAF3, APBB1, DCT, RUNX3, BAX, ADRA2C, ADRA2B, ABHD11, GRIN1, ANXA1, AKT1, ADORA2B, AHR, ADORA1, BMP5, CDK6
Column: NIHMS1537448-supplement-SI_dataset_2.xlsx-SI_Dataset_S2_MAGMA-neural-gene-Unnamed_2
Caption: of 698 manually curated gene sets with a neural theme (subdivided into eight categories) (**Supplementary Dataset 2**)

Genes (360): BRCA1, ADRB3, TLE5, ZBTB18, DLG4, CACNB3, MAG, EEF1A2, ATP1A2, CLDN3, ATIC, CLCN3, SCN1A, NR0B1, GRIN1, PMF1, ADRA1B, COL1A1, AMT, CACNA1C, CSF1, ARCN1, GAD2, CACNG3, MYT1L, CRKL, DCX, CALM3, BTRC, APBA1, AP2A2, HES1, ADGRB1, MTMR4, DGUOK, ATP2B4, DRD2, KCNMA1, CASP6, FARSB, DCT, ADRA2A, ARHGAP1, CAV1, ABL2, AGER, DAPK1, MYRF, FOXD4, ACVR2A, ATOH1, NRXN1, ASPA, ADCY2, LMX1B, CHRNA2, CCNF, AGRP, ADH1B, AP2A1, CX3CR1, FOXJ1, ARF6, COMT, AMPD1, KCNJ1, STX10, RUNX3, USE1, EN1, GLRA1, RYK, ADORA2B, CRHBP, ATP6V1G2, CAMK4, C3, HHEX, AMPH, ARHGDIA, DYNC1I1, CDK5, ANO10, APP, GLUD2, CAMK2D, FCGR1A, ADORA1, BIN1, ABCC1, CACNA1B, KCNA3, FASLG, ETV1, ALDH2, EPHA4, KLF9, SDCBP, RAB14, EPHA3, ATP1A1, SYT1, CPLX1, GJA3, ASCL1, BMP2, ATR, ASS1, CDKL5, AMBP, AVP, ANK2, ADAM8, ADORA2A, RND3, DLX6, ACHE, ARF1, SLC6A2, TOR1A, ALPL, EPHB1, APOE, ERBB3, FKBP1B, CLN8, ARAF, HTR6, ATP1A3, FLNB, CLCN2, ABLIM1, AP1S1, RUNX2, FAT1, GRIA2, DNM1, ASIC1, BAD, CTNNA1, GNAI3, BCL2, GRM2, CASR, CTNND2, CBLN1, SLC1A2, ARTN, CHUK, ADD2, CDKN1A, ADCY10, ALDH5A1, SHROOM2, DLG1, DAB2, FGF8, SCN1B, CAV2, RHOB, CHRNA4, IL6R, PAX3, STX1A, SERPINH1, APOA1, CDKN1C, ABCD2, AQP4, BBS4, AP2B1, ASIC2, CRH, P2RX7, AGTR2, MPO, KCNA10, MECOM, APOD, APBB2, ACTN4, AGAP1, CNTN2, AGA, ALDH1A3, ADCYAP1, GNA15, APBB1, ADARB1, AGT, GRIA1, AP2S1, AQP2, DST, ACTB, CNTN1, RAB8A, CD68, GABRB3, ALOX12, ADCY8, DNAH9, DVL2, ATM, CTNNB1, CASQ2, APAF1, EMX2, EFNB2, GAS1, ATP2A1, ABCC9, GABRA1, CACNA1A, ABCC8, CNNM1, CNGA2, AHR, NKX2-2, ALAS1, AVPR1A, FGF4, ACP2, ATP7A, KCNJ6, APOB, CLCA1, AEBP1, CASP8, RHOA, RPE65, RAB3A, ILK, CCR5, DVL1, ADM, FBN1, FES, GNB2, HOMER1, CSK, CACNB4, ASB18, EGR2, DRD4, DLX1, RAC1, BRAF, ADCY6, TUFT1, CFTR, AQP1, DAGLA, ASPH, HYKK, BARD1, PHOX2A, ANXA1, ACTR5, CD40LG, AP1B1, AIRE, ABL1, BMP4, CNR1, ABCA2, DAB1, ADAM10, ANK3, LPAR1, CAMK2B, SERPINA6, FBF1, H2AZ2, ADH7, JAG1, CHRM3, HTT, ACADS, AKAP9, CAMK2A, MECP2, MREG, KCNA1, BMI1, CD19, GABBR2, CLCN1, HTR3A, BOLL, MT3, ACTN2, BCL3, HOXA2, FGFR2, AKT2, BDNF, DOCK3, MAOA, GPR37, C5AR1, FBXW9, CSF2, ATP2A2, BMP5, GAD1, C12orf43, GLS, FGF7, ADCYAP1R1, CCKBR, BBS1, CACNA1D, DRD1, ARSA, ABCB1, CAV3, ECE1, GALR1, RERE, PLEK, SLC2A1, ABHD13, ASIP, ALG10, TRHR, CFL1, ADCY1, ADRA1D, SNAP25, AP3S1, CDC20, CLN3, FGF13, DYNC1H1, AP1G1, AKT1, CDH4, CANX, STXBP1, ARSB, PARP1, ACAT1, CHRNB2, RAB35, CALCA, TSPO, BMPR1A, ADRA2C, ADORA3, ABCA4, DRD3, HPS1, BDKRB1, KIF1A, DCC, ANXA11, BTK, BLOC1S1, HCN2
Column: NIHMS1537448-supplement-SI_dataset_2.xlsx-SI_Dataset_S2_MAGMA-neural-gene-Unnamed_3
Caption: of 698 manually curated gene sets with a neural theme (subdivided into eight categories) (**Supplementary Dataset 2**)

Genes (389): CDKN1B, CLIC2, FYN, ENSA, ANK3, ABCD2, ERF, AQP6, CTNNA2, AP2M1, GAD1, C3AR1, DPCD, ABLIM1, EN2, GATA2, EN1, CHRNA4, CCKBR, ARSA, GRM3, STX1A, PRKCZ, POR, BLOC1S1, C1QA, CACNG3, CHRNA7, CAMK4, CBLN1, AP2B1, ADRA2B, ROBO1, APLNR, CASQ2, CNTFR, GLS, GLS2, DRD2, CCR7, ADORA1, APBA1, EDN3, DMD, HIF1A, ABHD2, CASP9, ANO2, ASTN1, AP1M1, ADCY3, PICK1, DNM2, CCR6, HPN, GRM4, GRIA3, GNB3, BMP4, FKBP1B, ATP1A2, ARHGDIA, HTT, ASIC1, CLTA, ABCC9, SLC25A44, ACTN1, CASP3, ADRA1B, PFDN5, CACNA1A, AHR, COL1A1, EVX1, MAP1A, AVPR1B, GABBR1, ADRB3, ADH1A, DYRK1A, PAX6, NCALD, APP, CSF1R, FGFR1, BBS4, HCN2, GPLD1, BAX, BIN1, STX18, APBA2, DFFA, CD81, NEUROD2, IRF4, DPYSL3, DCT, HIP1, GAP43, RAPGEF1, CHAT, CHRNA1, KIF5A, NKX2-3, MRPL38, CALCA, DAB1, ADRA1A, AP1S1, BCL2, ABCC8, AP3B2, ASS1, RAB2A, ADORA2A, BUB1, CAPRIN1, DAGLA, RUNX3, GABRA2, CHUK, FMR1, GNB1, AIF1, ATOH1, IL1RN, FGFR3, EFNA5, CSK, DLG1, EMX2, ATP2B2, AR, FAS, KCNA2, CAV3, BRAF, ARHGAP5, GRIN1, ACVR2B, CACNA1E, DLX5, ALOX12B, KCNJ2, ATP2A3, SEMA3F, ADH4, CACNB4, AMPH, ALDOA, CLN5, TUBGCP5, BCAS2, CAMK2D, BDNF, NKAIN1, STIL, DCX, BBS2, PLAT, STXBP1, ADM, EYA1, CD1D, CRHR1, ABCC6, AKT2, CFL1, RELN, DVL2, ADCY7, EFNB1, AP1G1, AHCY, STX3, PCOLCE, ARF1, CYBB, GLUL, GRIA4, AMBN, APOB, CASR, CLDN7, AGT, CACNA1F, CLCN2, SNAP25, FGFR2, GRIA2, ACTB, HSPA8, AGA, CLCN3, DRD5, RIMS1, KCNMB1, AP1B1, ARAF, BAK1, EPHB2, AIRE, NKX6-1, NF1, ALDH9A1, OPRK1, AHI1, RNF6, AQP4, CAMK2A, CDK5, DPYD, PURA, WFS1, KLC1, GDI1, DOCK2, AGER, DLX1, CHRNB2, ARCN1, ROS1, RAB3A, CCK, SLC31A1, AVP, LRP6, HIC1, NDST1, CTBP2, KCNA5, ENTPD1, ATF4, EPS8, PLEK, APOD, SCN1B, COPA, ABCA4, AGRP, SERPINA6, SCN2A, EMX1, BMP5, CD247, CACNA1C, KIF1A, ACE, GLI2, APAF1, RERE, ANK2, SHROOM2, GLI3, DDX11, HPSE2, ADCYAP1, ADCY1, EPHA4, NOS1, BMP2, EXOC3L4, EGR1, NOTCH1, IRAG2, BCL3, CFTR, KCNJ10, ANXA7, SYN1, APOE, RHOC, HTR7, DAB2, DRD3, ARRB2, BTN1A1, ADRA2C, DVL1, DSCAM, CDKN1A, APC, AKT3, ADGRB2, ESR2, STX11, FGF8, NCAM2, ACAN, ADAM10, GAPDH, IDS, PHOX2A, EPHB1, DRD4, MAPRE3, RHOA, ASCL1, CLCN1, AGTR2, ATM, SFPQ, DLGAP1, IL2, FOXD2, CX3CR1, ACVR2A, DLG3, CHRNA3, GRIA1, FABP7, ADCY2, ALG10B, GAD2, CACNA1B, CTNNB1, ADD2, ITPR1, CCR5, GBX2, ABLIM2, AVPR1A, AP2A1, CLCA1, ATR, DVL3, DOCK3, CCKAR, GNAQ, CAPN3, CD74, FKBP4, GABRD, NPBWR1, CALM3, ADRA1D, CHRM1, CHRM3, DAPK1, MAOB, ALDH2, BRS3, DCC, EFNA1, CLCN7, KDR, DLG4, AP2A2, HSP90AA1, CANX, ERCC2, CCNF, ATP2A1, DNM1, CMA1, ASPA, CHN1, CAV1, BMPR1A, HACE1, CAMK2B, C3, ADD1, GNAZ, SLC1A3, CD3E, SLC6A3, ASPH, NKX3-2, DLX2, GJA5, CASK, ACP2, NEDD4L, RGS11, DRD1, AQP2, ATP1A3, ACTN2, JAG1, CNGB1, TNKS, ACHE, ITSN1, KCNA1, AEBP1, CRMP1
Column: NIHMS1537448-supplement-SI_dataset_2.xlsx-SI_Dataset_S2_MAGMA-neural-gene-Unnamed_4
Caption: of 698 manually curated gene sets with a neural theme (subdivided into eight categories) (**Supplementary Dataset 2**)

Genes (432): AMELX, SLC25A28, DPYS, ALDH9A1, BMP5, EYA1, ERBB3, CDK5, DRD2, FBLN1, ALB, EPHA8, ATP2B2, ID2, DBN1, CACNA1B, NINJ2, GRIA3, UCHL1, TLE5, SYNPO, AK9, STX12, SETD5, KIF1A, AGTR1, CKMT1B, GRIK1, ANXA1, KCNJ10, ABCD2, BAZ1B, HSP90AA1, BCL2, CACNA1A, GRID2, OPHN1, ARF1, BRCA1, CCKBR, SRBD1, ITPR3, CALR, LHX1, ARHGDIA, CLDN11, GRIN1, ZP3, ADCY6, CLCN3, LIN28B, EFNB2, ALG11, FGF8, GABRA3, EGR2, GATA2, SERPINH1, ADRA1D, GRIA2, ANKRD34A, GRM2, GRIK3, POLL, CSF1, CTNS, APOB, GLI3, EPHA7, OPRL1, FGF7, CPLX1, ACVR1B, CFL1, ABHD11, LGSN, ADAM10, ARCN1, AP2S1, RIMS1, AP1M2, ALDH5A1, PMEPA1, HCN2, RAB15, GIP, MID1, CTNNA1, GFAP, IL6, EPHB3, GRM4, KCNA3, LPAR3, CBS, APC, CRHR1, DRD1, TULP3, ENSA, IL4, APBA1, GPM6A, CALM3, BCL2L2, BCL3, CLCN1, RAB3A, ACTN2, KCNN1, ADCY1, MAP3K8, EFNB3, CNGA2, MAPK3, CHAT, CLCN2, GNB4, BIN1, NEDD4, EDNRB, ALDH2, FGF2, LPA, CHUK, GRIN2D, CSDE1, DLG4, ADRA2C, L1CAM, ANGPT2, ITGB8, RAB8A, LAMB1, AKR1B1, AP2A2, GPR37, FOXG1, CASQ2, DRD3, CASR, OTX1, ATF4, BMP4, CAMK2A, APP, EDN3, GABBR2, PHOX2A, ADRB3, KCNJ6, CDH1, GFRA1, CLIC2, EN1, FGFR2, STX17, CCR7, ANXA3, APAF1, CD81, FMR1, ASTN1, ACHE, FOXD1, RUNX1, AVPR1B, FGF13, ATM, EPHA4, DDX11, CRH, ZNF311, KCNA2, NOS1, CD4, CALCA, ATP2A2, GNB2, DRD5, NKX2-5, CALCB, CHRM2, CD44, AGER, ATP2B1, ALOX15, ANK3, GJA1, RHOA, DAB1, EPS15, SLIT1, NFASC, DSCAM, CHRNB2, KCNB1, HTR2A, CASP3, AP3B1, ARSA, SCN2A, CAPN3, NR4A2, ARF4, GLS, ATR, GRK6, AR, NTRK2, ARRB2, EFNA5, CDKN1A, ABCD1, RELN, CDKN1C, AMT, COL2A1, SEMA3F, CSF2, SNAP25, CCN2, PECR, COPB1, SYT1, NDUFS4, CLCN4, ADCYAP1R1, ASPA, LPAR1, FAS, HMGB1, GNAQ, CDH8, STX1A, ITPR2, DLX1, KIF5B, BAX, AP1G1, NPBWR2, SLC18A2, ALOX5, ADRB1, RORA, SHROOM2, ABL1, ADORA2A, CSNK2A1, EPHB2, DAGLA, SMAD1, C3, FXN, ATP1A2, AGA, CACNB4, STX3, GRM7, IHH, CLTB, BMP2, ROBO2, KCNQ2, CHRM1, CACNA1D, B2M, ATP6V1G2, ANO3, AP1S1, ARHGAP5, CYP11B1, SYN1, DLG3, HES1, GNB1, ATP7A, AGT, GOT1, ANK2, SMARCC1, CHRNA7, ATRX, RFX4, STAU1, CTNNB1, CD38, SMAD4, ACP3, STX4, ESR1, CAV3, EVI2B, ADH5, H1-5, HSD17B2, ABCC9, CFH, EGFR, CLCNKA, RUNX2, EMX2, ETV5, NRXN1, NAPRT, GAPDH, SCN2B, DLX5, AGRP, FOXA2, STX2, CACNG2, LMX1A, ADCY3, KCNJ3, ACVRL1, SYNCRIP, FGFR3, BRS3, NEFL, GJB1, CRKL, ALDH1A3, CAMK4, GABRA2, ASCL1, GAS1, FZD2, FKBP1B, ADORA1, LAMA2, FYN, ENTPD1, AP2B1, GBX2, GAP43, CLDN5, CACNB1, SYN2, CLTA, AP2M1, BDNF, EPHA5, DLGAP2, CNR1, SLC6A4, SLC1A6, CDC20, ATIC, GABRG2, CAV2, COL1A1, LRP6, AVPR1A, GCLC, RUNX3, CHRNA4, ATP1B2, TRIM47, RYK, CD47, CACNA2D1, RERE, ADCY4, AP3S1, CACNA1C, DDX5, DHCR7, DLX2, ASS1, CAV1, ADRA1B, CPT1A, PCM1, ABLIM2, FLT3LG, CASP1, GRN, CACNA1E, CBLN1, APOE, SRF, PSEN1, FGF10, NLGN4Y, ARL6IP4, CAPRIN1, DACH1, ADH1B, NFATC2, FASLG, RELB, CNTF, DST, DNAJB4, LRP2, ASCL2, GRIA1, AQP1, ABHD6, BORCS7, KLC1, IL10, HTR3A, ADCY8, AKT3, CLCN7, CCR6, BBS4, PLA2G4A, EPS8, BMP7, GM2A, CHRNA3, ADGRB3, MAPK8IP1, BRAF, ALG6, GRIA4, GHSR, DRD4, CAMK2B, CDC42, ADD1, ABLIM3, CASP9, CDH4, HIF1A, MYRF, BUB1B, AMBP, AVP
Column: NIHMS1537448-supplement-SI_dataset_2.xlsx-SI_Dataset_S2_MAGMA-neural-gene-Unnamed_5
Caption: of 698 manually curated gene sets with a neural theme (subdivided into eight categories) (**Supplementary Dataset 2**)

Genes (450): CHRM3, COBL, MAPK8IP2, NTRK2, EFNB1, EPHA4, ATP2B2, SLC31A1, ACTN2, FKBP1B, ALG12, APOE, DPYSL2, SCN3A, AMPH, BMP7, GJB2, GCLM, LYST, POU3F1, CD74, CTNNA2, CAPG, DBT, KCNJ4, CCKAR, NKX2-5, ADM, SLC1A7, ADORA2A, BMP2, DAGLA, CACNA1A, CACNA1E, HES1, CHRNB4, ADCY2, HTR6, DCC, AGT, CLCN3, F2RL1, CHAT, CSTB, CD9, HHEX, LPAR1, ROR2, SLC18A2, GNB1, ABL2, BDKRB1, EFNA1, FGF2, CHRNA4, AMBN, PAK3, H2AC13, APOB, TNC, ARF1, GRIN2B, CLTC, ATOH1, PACS1, DRD1, ERF, DRD3, PROX1, SLC18A3, INSIG1, ADAD1, GLI1, PTEN, HNF4G, RALA, CDK5, GPR143, AVPR1A, CAD, GRID1, GABRG2, STX5, CHRNB2, ASIP, LRPAP1, MEF2C, GRIA4, CFL2, ATXN3, KCNA3, CAMK2A, EDN1, MAPK10, ABLIM3, FXN, LEP, BBS1, CSF1R, CRHR1, STX4, SLIT1, RERE, NFATC3, CYP11A1, DNAJC5, HBA2, EYA1, EN2, AFP, NLGN1, NF1, NAPA, ABCD2, ANK3, PAFAH1B1, CYP26A1, CAMK2B, ATP2B4, GLI2, CAV3, CNTF, HSP90AB1, SYP, ADORA2B, FOS, AP1M1, FBXW4, DLX5, SERPINC1, TSR2, SYT1, ITPR3, CFL1, ARHGEF12, GABBR1, AP2M1, SCN2B, OTX2, HMGN4, DRD2, HOXA1, COMT, LMO4, BRS3, SCNN1G, DVL2, CTSK, PRKN, DNAJC6, CHRNA5, DDIT3, MECP2, OPRM1, NSF, ASCL1, MAP1B, ADH7, BCL7B, LRP6, DYRK1A, DLX2, FOXD4, STXBP1, DLX1, BDNF, WNT3, CLTA, PALM, ADH5, CASP1, CRHR2, KCNMA1, GNAI3, CNR2, ADCYAP1R1, CELSR3, ARHGDIA, MDK, CAPRIN1, RASGRF1, EPO, ADRA1B, GNB3, GLI3, CLCN7, CDCA7, CLIC2, GBX2, GRM5, FABP7, ATXN2, ATP7A, CSTA, AMT, KCND2, ANKRD35, BIN1, PLXNA2, EDNRA, GIP, BAX, CHRNA3, CRHBP, BAIAP2, EGR1, SLC6A6, AVP, ADORA1, ABL1, ADCY1, BMP4, SLC1A1, GRIA2, DLG4, DST, COL13A1, SLC1A3, GDNF, ARCN1, MAPK1, KCNA4, STX1A, ATP2A3, DOC2B, OGDH, LRP2, PAFAH1B2, KCNN2, ADCYAP1, MYO6, AGA, ATRX, SYT4, HTR2B, CDC6, CACNA1C, HMGB1, GRM2, RET, ASTN1, CTNNB1, FASLG, CRMP1, ANKRD11, AP2B1, HOMER1, DENND2C, ADA, ADAM10, CLCNKB, GSTM2, EFNA5, BCL2, FCER1G, CHRM1, ATR, CCKBR, ATP1A2, LIF, CACNA1D, CACNA2D2, KAT2A, AQP4, GABRA4, SSBP3, HIP1, ACAN, DLG3, ANK2, PRLHR, OR51A2, B2M, GLRA1, MNX1, CACNA1G, CD8A, GJA5, AP2S1, BRCA2, FMR1, CDC42, CNR1, TRIM47, CLCN2, AP1G1, KCNQ3, ALOX15B, AP1S1, PTK7, ATM, NODAL, ANXA4, CHD7, LAMA5, PTPRD, LAMA2, ANO4, EPHB1, ITGB1, RAB3A, GRID2, ARHGAP1, CD28, CHUK, BMI1, CAV1, KCNA1, ADCY4, F2, BMAL1, UCHL3, RUNX3, CHRM5, FGF13, GFAP, MTCH1, CSNK1D, IL13, EPS8, CAMK2D, CD247, GRIA1, CA4, AZU1, ALPL, FOXC2, ADH6, SPI1, AS3MT, CD47, SNAP25, PKP2, IRF4, APOC3, DCT, HDAC2, CLTB, ILK, C3AR1, ARHGAP5, EP300, GRIK5, RIMS1, NFE2L2, BTK, DSCAM, HTT, CNGA3, CSF1, NPHP1, FOLR1, CLCN5, JARID2, CLDN5, ENTPD1, GNB5, SOD1, ADCY5, SALL1, CFTR, CACNA1B, ACVR1B, DEAF1, IL18, MYRF, HPRT1, APLP2, SERINC2, CACNB4, CASP8, ACSL4, ADCY7, FGF8, ERBB4, KALRN, CDC20, AP3D1, DMBT1, GRN, FGFR1, AKAP9, EDNRB, BCL2L1, CX3CR1, APAF1, FOXA2, CASP9, TSPO, CDH8, SMAD2, CACNB1, BBS2, DRD4, ADCY3, APBA1, DVL1, IL2RG, ARG1, KCNA5, GRIN1, GAD2, SLC18A1, AGRP, HNF1A, LHX1, CACNA2D1, SEMA3F, ASPA, ASPH, HCN2, CD81, GRM4, ENTPD7, FOXC1, PRKCZ, ERBB2, GRIA3, EPHB3, CCR7, AP3S1, PKD2, CNTNAP1, ANXA1, IRAG2, ESR2, MAP1A, EGF, COPA, ARRB2, STX16, FSHR, S1PR1, BCL2L2, NOS3, NRXN1, LEPR, C5, LMX1A, BRAF, CCK, LPIN1, ANK1, GNAQ, BET1, ATP2B3, GNAL, RYR2, PPP1CA, FGFR2
Column: NIHMS1537448-supplement-SI_dataset_2.xlsx-SI_Dataset_S2_MAGMA-neural-gene-Unnamed_6
Caption: of 698 manually curated gene sets with a neural theme (subdivided into eight categories) (**Supplementary Dataset 2**)

Genes (461): SLIT3, GLS, CRHR1, CNR1, PAX6, CD9, ATOH1, FAS, NFATC4, GNG10, SOD2, POMC, CACNA1E, CD81, BMP2, PPP1CB, CLCN6, GNB2, ADGRL1, KLF9, CSK, AS3MT, DAG1, ATP6V0A1, LFNG, WNT5A, KCND3, SCN3A, CLIC1, HCN2, BAP1, NRCAM, CRP, LRRTM2, SCN4A, DNM1, DCX, LIMK1, TNC, AUTS2, TGFB1, EFNA3, DDC, HBB, MMP2, ACVR2A, CACNA1C, NR3C1, ATP1A2, SCN1B, AMBN, RAB6A, ADCY8, BCL10, PRKACA, ALG13, HOXB8, STIM1, LLGL1, ADORA3, RELN, SEMA3F, GDI1, BDNF, BGN, RHOA, GABBR1, CLTA, OTX2, ALDH1L1, IL10, CAMK2A, VAMP1, RITA1, DVL1, HIF1A, MUSK, AGA, GRIK1, POU5F1, EFNA1, HMGB1, CNTN2, NODAL, ADAM11, MAOB, ARRB1, DLL3, ADH6, AMPH, APC, ANK1, ARSA, CLDN12, CDKN1B, AP2S1, ANO5, CSNK1E, GNB1, CAV3, ASCL1, LHX1, CLN3, GRIN1, ACP2, CHRM5, CACNA1S, RELB, DRD3, PLCB1, CALM3, CX3CR1, ALOX5, APOE, AP1M2, GBX2, DRD1, DBH, ARHGAP1, CFL1, AP3S2, NKX3-2, APBA2, AP2M1, TNKS, GABRA5, ERBB3, NTRK2, FES, EMX2, FGFR3, EPHB2, CNTF, APP, GPSM2, GNAI1, FOXC1, CSTA, STXBP1, ACAT1, ADH7, EPHA3, ADCY5, SERPINA6, ADAM12, FKBP4, NRXN1, CDKN1C, SLC1A2, ADCY3, PTEN, FASLG, GFRA1, MDH1, CASQ2, ITSN1, IL1R1, SLC6A7, GAS1, SFRP1, BET1L, FGFR1, GAD2, NR2E1, GNA11, ATP6V0C, SLC5A7, ILK, AIF1, LMX1B, MBD5, CLCN4, BRAF, HPRT1, PRKCZ, SNAP25, CHRNA7, ASPA, AMELX, ERBB4, CCK, ADCY2, ATP1B2, ITGB6, ANXA3, PDE4B, RAF1, ELAVL3, DMD, NFIX, CXCR1, BMPR1A, LPAR1, EPHA4, CWF19L1, CHRM4, BMP7, UCHL1, GHR, ID4, CAMK4, CSF1, GSK3A, MDFI, ADORA2A, CACNA1A, ALDOC, CACNA1H, COL2A1, CHRNB2, FOXG1, GRIA1, CFTR, PLK2, PDYN, GSTM2, CDC42, FOXD2, ARRB2, NLGN1, GHRH, CD8A, CAMK2G, NFASC, CLTB, LYST, AGT, STX1A, DBN1, CLCN1, GLI3, SLC18A2, BBS4, MAPK8IP2, AGAP2, PIK3C2A, IFT52, KCNN3, F2RL1, CAPN3, MACROD2, COL10A1, APLNR, BBS2, RND3, DLX2, CASP1, LRRN2, CACNA1F, FOXA2, SFXN2, GRIA4, TSPO, EPO, ATP2B3, AQP4, ATP1A1, GRIA3, CHRNA4, PURA, JUN, SLC17A7, FGF2, UNC13A, NF1, BLOC1S1, KCNA2, SCT, KCNA5, MSX2, PAK3, MAP2K1, AP2B1, RPS6KA3, BAX, FLT3, EN1, PRKCE, CNTNAP2, CANX, SLC6A4, TNR, JARID2, CACNA2D3, BRAP, MARK2, MAPT, ADD2, DNAH5, PLA2G6, F2, COMT, RUNX3, CACNA1D, PTCH1, SETDB2, GRID2, AVPR1A, ASIP, HCRT, STX5, ERBB2, ATP2B2, RORA, SYP, APRT, GNAS, CDK5, POU4F1, EGFR, CHRM3, ARHGAP5, GLRB, CDC20, KCNA4, MCHR1, BRCA1, EIF4H, HTR6, NRAS, ADCY6, ANK3, KIT, IMPA1, CTNNA1, CBLN1, FKBPL, UBA52, RUNX2, CDKN1A, FMR1, CACNG2, CDKL5, ATIC, KCNJ5, GRM6, SYT1, FAM13C, ABCD2, CHRNA3, AP1S2, PTPN2, CHRNA1, C1QBP, FURIN, BCL2, CD40, HTR2C, JAK3, SLC25A12, CALCA, DAGLA, CLTCL1, CDH4, CSF1R, NRGN, APBB1, ICA1, GRIN2B, F2R, NACA, CD74, GFAP, MECP2, AGRP, SMO, CD86, DLG2, CHRNA6, COX15, ADCY1, CLCN3, TRIM65, FKBP1B, APAF1, XPR1, RAC1, MEF2C, CYP11B2, BMI1, H2AC14, SNRNP40, ARHGDIB, RYR1, DLG4, SLC22A1, KLC1, FLOT2, DAB1, GRM7, CACNG3, FXN, DLG1, DRD2, MAPK8IP1, CLTC, CKMT1B, PAX3, SLC6A3, FOSB, HOXA1, FKBP1A, NMB, KAT2A, CDH13, FGFR2, FGF8, CHRNB4, CACNB3, EDN1, GRM3, NELL1, CTNS, PLAT, NDN, KCNJ2, POU3F2, GRIA2, SYT5, CRH, CORT, ARCN1, PCSK7, CACNA1B, GJB3, ALB, COPB1, ACACA, FCGR1A, AXL, PKD2, GLI2, CAMK2B, STX2, SLC6A2, DLX5, SOX1, PROP1, DRD4, DYRK1A, PAX2, NUMB, EBF1, ATF2, GAD1, CAMK2D, OPRM1, SPG7, NEDD4, DCT, ADCYAP1R1, CHAT, ATP2B1, ZFP36L1, STX7, DVL2, EEF1D, AFDN, STXBP2, TUBA1A, SLIT1
Column: NIHMS1537448-supplement-SI_dataset_2.xlsx-SI_Dataset_S2_MAGMA-neural-gene-Unnamed_7
Caption: of 698 manually curated gene sets with a neural theme (subdivided into eight categories) (**Supplementary Dataset 2**)

Genes (484): BAK1, LMO4, ISL2, GRIK1, GNG11, CD247, ASTN1, GNAI2, CDKN2C, AP3M2, GABRA6, EGFR, DRD3, GRIA4, CTNNA1, SCN2B, CLCN7, ALG14, MAPK9, FGF8, STAU1, AVP, CHRM5, BMP1, DLG4, SLC22A3, MDM4, CDK5R1, CLCN3, NR4A2, SMO, ID2, GLI3, CHRNA7, ACVR2B, BAX, RAB3A, BCL2, CELSR3, HIRA, SCN4A, AFG2A, MYRF, PPP1CC, SLC1A3, CALR, LRP6, CDKN1A, TAPBP, GRIN2A, CCKBR, ESR2, APOE, HTT, NKX2-1, FGF2, NCAN, MAOB, GABRG2, ATP2B1, ATP2B4, SLC6A4, HOXA1, ADCY6, OTX2, NLGN1, CRHR2, GRID2, CHRNA2, SHANK1, SNCA, ANK3, DRD1, BMPR1B, GAS6, CACNG2, EDN3, STXBP1, DNM2, BMP2, GAS1, FCGR2A, CRMP1, GRM4, MGAT1, MBP, KCNIP2, EPHB3, CHRNB2, SOD1, GRID1, ASCL1, ITGB6, KCNN4, RAB27A, AVPR1B, RASA1, GBX2, GABRA1, GRPR, CHRNA5, CTF1, CHGA, DVL2, MYH9, GNB3, EGF, RHOB, SH3GL2, ADO, HPRT1, AS3MT, CCL2, TLE5, ALB, AP1S1, LMTK1, CACNA1F, HOXB1, HPCA, HDAC2, BRWD1, NFIX, CXCR2, SLIT2, ADRB3, AP1S3, CALB2, LIMK1, MYO7B, RPL38, SCN1A, TFAP2A, LRP8, CLCN5, CA4, GRIA2, FZD3, CCND2, CD47, AP2M1, SLC25A13, CACNA1G, HOXB3, ARHGDIG, CDC20, CACNA2D2, ARCN1, ATRN, APC, CTNNA2, ADH7, RELN, GRIK2, FGFR1, NR2E1, TBX1, ATP6V0A2, MTMR2, FLT3, ADGRE5, ERBB3, CAMK2A, KCNE1, SOX2, ADORA2A, DDC, TBXT, FYN, PLCG2, SLC1A1, DPEP1, MR1, GNAO1, PAX2, PTEN, STX1B, SLC18A2, CLN8, CHAT, FERMT2, CD40LG, ID4, MFNG, GRM5, CACNA1E, ANK1, CASP9, ATP1B2, GNAS, LAIR1, IKBKB, CDH1, ARHGAP35, CACNA1I, ADCY1, STX1A, NRXN1, ENG, ADCY9, DBNL, RAB1B, IL1B, NRAS, PRKCG, HES1, CFAP73, FLT3LG, AGRN, ATP6V0B, KCNA5, AP2S1, RYR2, MYT1L, GABRD, CDK5, CAMK2G, CAV3, PROX1, CRKL, FGF9, PPP3CB, PPM1D, RHOA, EPHB2, CHRNA3, IGF2R, WNT1, CD38, ADCY7, C3AR1, LAMB1, ACAN, F2R, YKT6, STX16, DPF1, TTC28, SCN4B, AQP2, CLDN10, TNC, FLRT3, CBLN1, CD4, GNB2, JAK3, SPI1, CHRNB1, PAX6, ADAMTS18, SERPINA6, SNAP25, SLC29A1, AP1G2, ZCCHC17, LMX1B, KCNK2, GAP43, CDK5R2, AVPR2, BMP4, ARNT, ULK1, KCNA3, CSF1R, EPS8, CDKN1B, TGFBR2, PDE6G, STXBP3, CAMK4, PRSS12, HP, CACNA1B, IFT57, GRM7, RYR1, COL13A1, ALDOA, KCNA1, GRIN1, USP15, CNNM2, CACNA1A, CD1D, EPB41L3, ILK, GAD1, CDC27, ATP1A3, NLGN3, FURIN, NEDD4, CACNB2, FOXD1, DRD2, ATF2, FCN2, GFAP, FGF12, TACR3, HLX, MAP1B, SLC6A8, KLK8, BRAF, DMPK, AMBP, CYP24A1, AMELX, FOXC2, PRKAB1, SLC18A1, ADRA1A, KCNJ10, COMT, EDN1, TRIM65, SYN1, EIF4E, CUL3, SMAD7, HSPA1A, CHRM1, FOXG1, OXT, ASPA, FGF13, MNX1, HOXB8, LPAR1, ADORA1, AGTR2, NPC1, CLCN4, TULP3, ARHGEF15, MAP2K1, ITPR3, NUMBL, MECP2, CACNA1C, ADRA1B, GLUD1, GJA1, AP3B2, LAMB2, CACNG5, PHOX2A, CTBP2, H2AC15, SLC8A2, ASIP, MYD88, PDZRN4, BID, LHX1, IL6, APBA1, SLC18A3, BIN1, SOX1, KCNA6, SYN3, CANX, NPY, CALB1, SYT1, ACTR3, NF1, CCDC63, ACP6, AGT, HTR6, ANO6, APP, DAB2, DVL1, SFRP2, FGF7, CXCR1, MGLL, PICALM, ATP5MK, OMD, CAV1, CALM3, FCER1A, POU3F3, DNMBP, ADCY2, CSNK2A1, NRCAM, CLIC2, GAD2, KCNJ6, APAF1, TGFB1, STXBP2, GRN, GNG12, PIK3C2A, DRD5, CACNA1D, SLC22A2, DRD4, OXTR, GNB1, GNA12, LAMA5, CLTC, CHRNA1, GHR, CD8B, ACTG1, GJC1, GRIN2B, PAX7, OTX1, ANXA11, MAP6, GPM6B, PSEN1, MSX1, DST, FKBP1A, LTBP1, CASP3, CASP2, KAT2A, EN2, ADCY4, ATP7A, GDNF, ARHGAP11B, CHRNG, BRCA2, SLC25A3, NDUFS4, CACNB3, CST3, HYDIN, SSTR1, NEUROD1, CCK, DAB1, FMR1, TNR, KCNB1, CCR1, PDHA1, BDNF, DNAH5, CLCN2, APOB, BMPR1A, BBS4, ATP2B2, NRP1, IL2, NODAL, ATOH1, FGFR2, CNTN1, FRK, CLTB, EVX1, CACNB1, FKBP1B, RAC2, CRH, RGS4, CALM1, LEP, PLAUR, CDX1, CACNB4, GHRHR, CACNA1S, EPHA4, RAB7A, BBS1, EPHB1
Column: NIHMS1537448-supplement-SI_dataset_2.xlsx-SI_Dataset_S2_MAGMA-neural-gene-Unnamed_8
Caption: of 698 manually curated gene sets with a neural theme (subdivided into eight categories) (**Supplementary Dataset 2**)

Genes (498): NIPBL, ARSB, GRM5, FLT3LG, RAC3, ADCY3, CLN3, RYR3, EDNRA, ATP6V1G2, CASP6, OLFM1, CHRNA5, PEX13, GABRA1, CHRNA1, ATP2B3, CUL7, CHL1, CTSL, COL2A1, PHOX2B, CTNNB1, ATF5, DNAH5, AP3B1, PIK3C2B, APBA1, EGF, CLCN5, HOXA2, PANX1, SLC6A3, SHANK1, HUS1, LRRTM2, ZFP36L1, EREG, HTR1B, SLIT1, RFNG, RORA, GRB14, CLCN7, RUNX3, MBL2, ATF4, CLINT1, APOA1, FLNA, DDI2, IL1RN, SLF2, PKD2L1, GABRA5, PDE1B, HCRTR2, LGALS3, IL2RG, PKD2, GRIA3, SLC7A7, PRNP, HHEX, SLC29A1, CCNF, DNAJA3, ADRA1B, CHD7, CDK5, KCNMB1, PLP1, CASP3, SATB2, CHRNA3, CD8A, MYD88, CHN1, DLL1, VAMP3, JAK3, GNB4, DLG1, AGTR2, CD247, GLI1, CAV1, ZNF607, NLGN2, ACVRL1, CALM2, CAV2, PAX6, CD81, CDKL5, SIDT2, GRIK2, DRD1, GOSR1, ALCAM, DISP1, CD40, TRAF6, CACNG4, GFAP, F2RL1, CENPF, HPRT1, BSN, HOXB2, CACNG3, SNAP91, STX2, SNCG, GLUD2, NR4A2, EEF1A2, MCHR1, CAPRIN1, OTX2, CACNA1S, AFF2, DAGLA, REST, CDH5, ESR2, GRM1, DRD3, ISL1, WNT1, ASCL1, PIK3CG, GNA13, LLGL1, CNR1, CNP, NFKB1, NFIX, EPHA8, GBF1, IFNB1, PRKN, ESR1, ELANE, MAP3K12, ULK4, HIF1A, KCNA6, KCNA7, SYN1, ASPHD1, OSM, ALG2, ATOH1, TLX2, CRHBP, LHX2, LPAR1, ARHGAP35, GNG2, GNG10, DVL2, BIN1, EPHB2, CHRNB2, FABP7, IGF1, GRIN2A, GAD1, SLC7A11, NCAN, FKBP1B, GPR26, CCND1, DORIP1, AP2A1, CHRM1, CST3, GAD2, DYRK1A, GRM8, GSTM2, NOS1, DAG1, BAG4, KCNH2, DRD4, ADCY8, C1QA, BBS1, MADD, GPM6A, KALRN, SNAPIN, CARTPT, LRP6, FOXG1, BMP4, ACTN4, COL4A1, CAMK4, SLC26A1, EMX2, FIG4, RUNX1, PDGFRA, EYA1, LIMK1, AXL, LRP2, KCNJ8, ASPM, DYSF, IL13, CCL3, NKX2-5, SCN8A, SSTR1, ARCN1, SYNJ1, CACNA1H, SCARB2, GRIN2B, H2AC16, GRP, COL3A1, PAX9, HOXA1, ADGRL1, ANGPT2, SLC6A1, FOXD4, DAB2, ANK3, AUTS2, AQP4, HECTD1, ROBO2, GLI2, SLC18A2, SYNRG, NEFM, APOB, RYR2, HPCA, FGF13, ERP29, GM2A, DBH, FOXA1, PDE6H, CLTA, AQP3, GHSR, HSPA1B, ADCY7, ADCY1, DRD2, CHRM2, TACR1, SSBP3, NR2F1, MAP2K1, AGA, CBLN1, LMX1B, ADORA2A, NPY, ALDH1A3, ADRA1A, RASSF9, CNTFR, MYCN, ADD1, GRIK5, ATP1B2, DHCR7, IHH, AIFM3, WNT3, ADORA1, CACNB3, AP1S2, CHRNB3, OXTR, IFT20, C5, GABRA3, COQ10B, DAXX, CLTC, GNG12, CNR2, DRD5, ITPR1, DSCAM, STXBP3, EGFR, SCN4B, FN1, CALY, KCNJ6, E2F5, TFAP2A, RAC1, FGFR3, UNC13D, GSK3B, HTR2C, GFI1, CLCNKA, EZH2, GNAQ, APOE, HAP1, HSPG2, DLG4, CACNA1D, ADCY5, ATP6V0A1, TH, APLNR, HCRT, NRP2, BDNF, STX1A, ARSA, CXCR2, SCN10A, EPHA4, CAMK2A, FLT3, STX11, PPARGC1A, KCNC3, SYT1, DGKD, AVP, BMP7, CLCN6, PTPRF, GABRB1, CDK5R1, KCNMB2, CAMK1, PPP1R15A, NRXN1, ECT2, PAFAH1B1, CNTF, CRH, CACNA2D1, ICAM1, CACNA1F, CHRNA9, SNCA, LRP8, CAST, KCNA4, GRIA2, SCN1B, NOG, RNF103, ANXA1, CACNA1E, ARAF, ACTL6B, CANX, GAP43, VAMP2, RAB10, NDP, TCOF1, CUX2, CPE, MAP1B, ERMN, SPTBN4, GABRA2, FLOT2, HPX, GRID1, ATXN7, OPRM1, LYST, SLC1A6, MDM2, ACAN, DISC1, OXR1, PROX1, GLS, GATA1, CACNB4, FYN, PAK1, CLDN8, SHH, HOMER2, CNTN2, PURA, PAX3, GRIN1, GRIA1, DPYSL2, GLI3, CACNB2, SCN5A, SLC12A6, NPY1R, GRID2, CFL1, SYTL2, KCNQ1, CHRNA4, CRP, NPY5R, AVPR1A, GNAI3, NR2E1, SLC6A9, PLCB1, KITLG, SSTR2, FGFR2, ADRA1D, BAX, PDCD11, TGFB3, MMP9, CCK, COBL, INPP4A, PTGS2, HSD17B2, GNB3, CACNA1B, ATG7, TSPO, CPN1, MECP2, SYN2, TSR2, AP1S1, FGF2, PSEN1, LHX6, CCR6, ETS2, SEMA3A, ADRB1, TRIM33, SLC24A2, ATP7A, SFRP5, DNM1, EGR2, P2RX5, CHRM3, ADCY2, SNAP25, CTNNA2, APAF1, CNGB1, SRGAP2, CLN8, CHAT, ANO7, KAT2A, EPS15, CAMK2D, BDKRB1, RERE, ATP1A2, CASP9, CDKN1B, TGFB1, CCKBR, EN2, MAP4K2, BNIP3, LMNA, ATP6V0A4, MAPT, DST, FOLR1, CHAMP1, DCC, FOXD1, RASA1, MNX1, DAB1, CACNA1A, ASS1, EGR1, ANXA4, BBS2, FURIN
Column: NIHMS1537448-supplement-SI_dataset_2.xlsx-SI_Dataset_S2_MAGMA-neural-gene-Unnamed_9
Caption: of 698 manually curated gene sets with a neural theme (subdivided into eight categories) (**Supplementary Dataset 2**)

Genes (513): HEXB, POU4F1, COPB2, FOXA2, CHRNB2, BLOC1S6, PRKCB, ADH1A, CACNA1A, ADIPOR2, PRDM1, TRPV1, NFASC, HOXA2, CFL2, RB1, SLC1A7, SLC6A11, KIF2A, MTMR6, NEDD4, PTEN, BRAF, OGDH, CNP, NLGN1, EPHA2, AP2S1, PSEN2, PEX11B, EPHA4, CTNNB1, ESR1, MC2R, RPS27A, CD247, EGFR, CALM3, SYT1, ADCY6, UNC79, ADRA1D, APBA2, P2RX3, CD68, CHRNA6, TUBA1A, ADRA2A, BCL2, STXBP1, GABRA5, SMARCA1, FOXG1, BRS3, JAK2, KCNAB1, PAFAH1B1, SMARCC1, PCM1, LHX6, MPP4, HES1, GNG7, ERLIN1, GLUL, GNAS, EDNRA, NRP1, GABRA2, PALM, GHRL, GRIN2C, ATF6B, TSHR, KLK6, JPH3, TP53, CHRNB3, CCR8, TGFBR1, MANBA, FOSB, CREBBP, LRP6, ABHD6, CADPS2, LEF1, AKAP5, FGF2, MYO1D, NF1, SYNRG, ERP29, DVL1, CACNB4, ATF4, CAV2, HCRT, AGPAT3, GABARAPL1, DCX, GAP43, NRXN1, GLI3, ALPL, CD74, CACNB1, DDX54, NPY5R, ADORA2B, AVP, FEZF2, CDK5R1, DAB1, VAMP2, RORA, AVPR1B, GRIK3, GLRA1, KCNJ9, KCNA5, STX5, WBP2, IL4, CDK5R2, CADM1, CLCN6, CACNA2D1, CDH4, LDB1, TNC, AP2M1, REST, GRHL2, ATXN2, GLRA2, POR, RPS6KA5, HTR2A, AGRP, CACNA1F, TANK, GRM4, AKT1, APAF1, PLCG2, GLS2, GNAI1, EGR1, TP53I13, KCNA10, MKLN1, NFKB2, CASP9, CACNG2, HSPA4, STIM1, HIP1, CAMK2B, NHERF1, GRID2, DRD2, NLGN3, CD81, KISS1, KCNMB3, BAD, CACNG4, NOS1, STIL, SOX2, AGA, SIK3, RYR3, SCN5A, ATP1A1, SCN7A, MINK1, SACM1L, GSK3B, CACNA1I, CYP19A1, EPHB3, RAB27B, DAPK3, MAP3K12, DTX1, DMD, USP14, PRKN, AP1S3, CYFIP2, KRT80, XCL1, TPCN1, BAZ1B, ANO8, WNT5A, KCNA1, SOX17, CAMK4, GRM2, IL11RA, HOXA3, CAMK2A, METAP1, GNG3, NUMB, GATA2, CASP3, F2R, EN1, ACTN2, CASQ1, SLC7A14, CDK5, CDH1, CTNNA2, SCT, AZU1, GSTM2, SV2A, DMTN, CC2D1A, BBS1, FGF13, COMT, CHRM4, ATM, DZIP1, ADORA2A, PIK3CG, IL10, CACNB3, HOMER3, CREB1, ADCY9, FOXC1, USP46, LMX1A, SNPH, CHRM1, SMAD5, PLA2G4A, CNR1, COL3A1, EEA1, DACH1, DMPK, CLTC, SHH, KIF3B, RBFOX2, PDGFRA, ITGAL, ANK2, CCKAR, EGR2, BCAP31, PITX3, GRM7, GFRA3, SMO, STX3, PKM, GRIA4, UBE4B, SCN2B, FBXO7, GRIN2B, ADRA1B, PKD2, ATN1, CRB1, CCR7, COL13A1, BMP6, PANX2, OXT, CRHBP, SHANK3, PIAS3, CBFB, LDLRAP1, OPA1, SLC38A7, APOB, CCKBR, ADCY8, GNB5, GRIK5, GRIK4, AP2A2, CAD, GNG12, CHRNA2, CHRNA4, PPARGC1A, ASTN1, BMP7, CCR5, SYP, NPY, COL4A2, DISC1, IGF2R, SLC6A3, SRRT, COL2A1, NDUFS4, LMO1, ENPP2, BBS2, CELSR3, GRIA1, CD19, LAMB1, CLCNKB, XCR1, HRG, SPP1, ZP4, TGFBR2, CHRNA1, PAK2, ROBO1, CX3CR1, DDR1, CHAT, GPX1, SNAP91, DHRS2, SPTBN4, GBX2, GNAI2, RIMS1, FOXD4, DLG4, ERBB2, DRD1, CLCN7, CRTAC1, KCNJ2, IHH, H2AC17, SYNJ1, FOXD2, DAPK1, SOD2, GNA11, NGF, AKR1B1, CYP17A1, FGFR2, UBE2V2, NEUROD2, PPP1R1B, PCNT, BDKRB2, DCC, FLT3, MMP2, MECP2, PSEN1, AGT, CNTF, OPHN1, GABRB2, SMARCD3, COPA, SCN1B, SLC32A1, PAK5, MAOA, IFNG, LIAS, CLDN6, DST, GFAP, CALHM2, EPHB2, NFIX, CCL5, ALDOA, CDK1, CAV3, SYNPO, NR2F6, HSPA1L, CHRNB4, ARSA, FNDC4, IDS, CILP2, DICER1, LMX1B, CHRM3, GHRH, VAMP3, TRPV2, AP3D1, BDKRB1, ACTR3, DRD3, LAMA2, CALR, PLXNA3, GRM5, IREB2, GAD1, NPY2R, PRPF39, SCLT1, FASLG, PIK3CA, ATP6V0B, FGF8, SLC6A5, VPS41, FMR1, EPS15, KCNS1, HIF1A, ATP2B4, KCNA7, GNAO1, NTRK2, ERBB3, CASP7, FZD3, ARHGEF6, SNCA, C2CD3, CHRNA3, CRHR2, GRN, NLGN4X, CLCN2, CHRNA7, GNG13, DRD4, HOMER1, NR2E1, AP3S1, MAP1B, GRIK1, HDAC2, ADCY5, ARHGAP35, SHANK1, PAK1, HSP90AA1, SPAST, B2M, ATP6V1G2, NFKB1, SLC6A1, NFIB, CRHR1, CLCN3, STX10, SLC6A4, TIAM1, JARID2, RBPJ, HAPLN1, ATP2B2, BAX, APOE, ALG3, GDI1, BBS4, ITPR2, AP1S1, GLI2, ADCY4, IL6, GAS1, BTD, VDR, SCN2A, ASS1, GRIA2, COL18A1, STX7, GRIN1, CALB2, ATRX, SYN2, SGK1, CHST11, MAPT, GLI1, ANAPC2, ASCL1, CACNA1B, EDNRB, SEC13, VAMP1, EMX2, FCHO1, STX1A, TWIST1, HOXB1, EDA, DDI2, HIRA, CACNA1S, ANK1, CALCA, CLN3, ANKRD11, MDK
Column: NIHMS1537448-supplement-SI_dataset_2.xlsx-SI_Dataset_S2_MAGMA-neural-gene-Unnamed_10
Caption: of 698 manually curated gene sets with a neural theme (subdivided into eight categories) (**Supplementary Dataset 2**)

Paper: PMC6778520 (part 1 of 22)
